Paper: PMC11961595
Gene lists read by software from the paper's tables and supplementary files (Rummagene). Names were converted to human gene symbols, whatever the organism studied; row order is not kept.

Column: 41467_2025_58321_MOESM1_ESM.pdf-10-Unnamed_57
Genes (5): CD36, TFRC, FUT4, CD19, CD14

Column: 41467_2025_58321_MOESM4_ESM.xlsx-Supplementary_Table_1-Supplementary_Data_5_Gene_signature_of_the_mixed_All_HSC-MkP_population
Genes (199): MDK, ANGPT1, NPAT, LRRTM3, SULF1, SCML1, NRXN3, SLC44A4, XKR9, RYR3, FGB, WASF3, DDX3Y, PRRG1, OR2F1, ACSS3, FIGN, IL18R1, MRAP2, PPP2R3A, SPMIP2, ST6GALNAC5, DYTN, TEX15, MYCN, ALDH1A1, ENAH, HBA2, NOS1AP, MACC1, ADAMTS1, TSBP1, NINJ2, NOG, MYCT1, SORT1, RASSF9, STAC, FPGT, FREM1, PRKD1, TEK, CFH, P2RY14, GATA2, CFAP47, TSPYL2, CYSLTR2, MATN1, SLCO1B1, KCTD7, RXFP1, SUCLG2, PLCB4, H2BC15, PIM1, ANOS1, RPS26, MIPOL1, MARCKS, CPED1, CASS4, THRB, DOK6, CTNNA3, LRRC7, CNTN1, H4C8, SLC16A9, PIEZO2, PRKG2, DPP10, STON2, ANO2, KCTD8, ESR2, BEX1, CNTNAP5, CDH7, OR3A2, ADAMTS9, GALNT13, SOCS2, PCDH9, CLU, CDH9, MAF, PIP5K1B, ADAMTSL3, TEX46, PDE1C, SCN7A, TNNI3K, C3orf80, FAM133A, GLI2, EIF1AY, PRKACB, CKB, RAB27B, RIMBP2, CDKN1C, NIPAL1, TRHDE, LOX, CHSY3, PTPN22, TESPA1, TTC28, MPDZ, SHANK2, PLS3, VWA2, PTGS1, FBXW10, TIMP3, BCL9, PRSS23, SYTL4, ST6GAL2, ARHGAP20, ABO, TM4SF1, RUNX1T1, TENM2, GPAT3, WDR89, UTY, SLC40A1, NLGN1, SELP, THSD7A, PDZRN4, CHRM2, TMEM108, FAT1, DNM3, NR4A2, SCN2A, PIR, CXCL3, RGS6, CNGA1, RHCE, CCDC175, PHLDB2, MPIG6B, PREPL, TMTC1, PCTP, MDGA2, PGAP4, PLAG1, PGM5, VWF, PLXDC2, GUCY1A1, EHD4, SCAMP5, TRAK2, PRTFDC1, EPGN, PPP2R2B, MLLT3, ENPEP, RBKS, TULP2, RGS18, SH3GL3, RPS4Y1, CNTN6, PRKG1, ROR2, TRPC1, KDM5D, CXCL2, KHDRBS2, PLSCR4, TMEM45A, ARHGEF12, AVP, PRTG, CNTN4, AKAP19, ARHGAP6, MMRN1, NFIB, BHLHE41, CSMD3, MB21D2, S100A16, FBN1, EREG, SYP, FILIP1L, IL1B, SLCO1B3, EPN2, RNF180

Column: 41467_2025_58321_MOESM5_ESM.xlsx-Recap_HSC_SCDXvsHD-Supplementary_Data_6_DEGs_between_HSCs_from_each_patient_and_HD_HSCs_log_fold-change
Genes (707): ZNF385D, KLF2, KPNA2, NOP58, PPIA, EPS15, DUSP6, BCL3, PHC3, THEMIS2, CXCL3, SLC20A2, MCTP1, ATF3, RTN4, HSPE1, RPS26, HSP90B1, DCTPP1, ERN1, NFKBIZ, CYRIB, PPP6R3, JUND, DOCK5, NDEL1, YPEL5, LPCAT2, PLPP3, SIL1, MAPK8, ELL2, TCF4, PLXDC2, NRIP1, SOCS2, MX1, AGPS, PCED1B, TPM1, PRDM2, C14orf119, MED13L, SPTBN1, FDFT1, BAZ1A, KMT2E, HES1, SLC39A8, LRPPRC, HIF1A, MCTP2, AVP, TWSG1, ZNF521, SLC25A33, ETV6, LAT2, MLLT3, SINHCAF, BASP1, ATP6V0A1, ZFP36L1, JUNB, FBXO7, TCAIM, CXCR4, DRC8, PMAIP1, CCM2, ADAM9, MDK, CYLD, NIN, CUL3, CALR, RB1CC1, ZNF652, TUBB4B, GATA2, PEAK1, PTMA, NFKBIA, IFRD1, PHF20, FILIP1L, NOG, GPSM2, ELF1, TSPYL2, RELB, TSPAN2, MAFF, JPT1, HSPA8, YWHAZ, ACSM3, ATF7IP2, GBP2, ATP8B4, FAM241A, RASGEF1B, CHP1, AREG, TPM4, RNF138, RPL41, PIK3R1, TACC1, B3GNT5, BCL11A, CCDC42, SQSTM1, ARHGAP21, ATP8A1, XIRP2, H2AC8, MT-CYB, PHIP, XPO4, TIMP1, HERPUD1, IFITM1, RPS6KA3, RHOH, AMBRA1, VAT1, HPGD, SIRAL2, AFF3, SMYD3, H3-3B, PBX1, INSIG1, TBC1D16, CHD1, IER5, ISG15, CLEC11A, FBXO34, SKIL, CDC42SE2, APP, ABCC1, TUBA1A, LRRFIP1, CA2, H2AC6, ANXA1, STX11, TBC1D15, CNOT2, PHTF1, PAM, CYTIP, KLF6, TXNDC11, RNF220, ADA, YEATS4, CD79B, SYAP1, RHOB, HSPA5, MT-CO3, RBM26, SAMSN1, RPL13, IKZF1, PALM2AKAP2, HLA-DRB5, CSTPP1, FOSL2, DENND1B, ANK3, SECISBP2L, IFI44L, RAPGEF2, TNRC18, RAP1B, MAPK14, CRHBP, LGALS1, PLP2, HSPD1, EFHC1, PPP1R16B, SORL1, CCND3, CD83, CEP170, ACSL1, DDIT3, FCHSD2, EFR3A, PDLIM1, S100A4, MYADM, TNFAIP3, CEBPB, MT2A, ARID4B, ZBTB20, RPL37, CERS6, RANBP1, TPPP3, FRMD4B, SH3RF1, NAA38, RAN, DRAM1, GADD45A, H1-10, TOB1, RYBP, TSC22D3, H3C10, ANKRD17, ARHGAP25, NUP98, H2AC25, DUSP1, NEGR1, RERE, GABPB1, CLIC2, PLCB4, CCNY, PRSS57, PRAM1, GUCY1A1, MMRN1, FADS1, ST8SIA6, CMTM7, RUNX1, FHL1, LDLR, TAMALIN, LMNA, GNA15, ZC4H2, ZC3HAV1, PHLPP1, P2RY14, PDZD8, IRF1, CKS2, DNAJB6, KLF10, NKAIN2, ZNF331, GP1BB, PTBP2, YBX1, JUN, APBB1IP, EIF2AK2, PAN3, RPL23, NR4A1, DNAJB1, BHLHE40, LRR1, ABTB3, MACO1, TIMP3, SESN3, SKAP1, MEF2C, ARIH1, ATP2B1, COMMD10, CTNND1, HIVEP3, STAT1, STAT4, RABGEF1, KMT2C, ANGPT1, ID1, SOD2, FXYD6, LRMDA, PTGS1, CACYBP, DYTN, ZEB2, RNF24, EIF4G3, CNOT10, CABLES1, KLHL6, FOXO1, TANK, NAMPT, TMOD3, CUL1, IKZF2, TFPI, ETV3, ITPR1, SLC40A1, PACSIN2, CCNH, FCER1G, SNX10, RAMP1, NFKB1, LST1, PIM1, DACH1, NEK7, MAP2K3, ARHGAP22, RXFP1, FNIP1, CREM, TPD52, TCEAL2, PARP14, TXNIP, EEF1A1, ANKRD28, STX8, MARCKSL1, XAF1, SMCHD1, APLP2, TUBB6, WAC, SIK3, MT-ND4, CCDC200, DUT, HCST, FOXN3, CAMK1D, PRKG2, RHEX, CRIP2, CD9, TMEM65, FBXO28, RPS12, FKBP4, NEDD4L, DPYD, HSP90AA1, LRBA, CROCC, RAB8B, FAM117A, SLC2A3, RPS17, PDE7A, NR1D2, MT-CO1, RIPK2, MECP2, RFX2, HLA-DQA1, PTPN2, CALN1, PDZRN4, DCP1A, GNG11, GNAI1, HIVEP2, H2AZ1, FAM135A, SQLE, TMEM106C, ST3GAL1, SCN9A, ETS2, CACNB2, WDR49, IDI1, PLA2G6, SOX4, KDM2A, ARID1B, CPPED1, SNX8, IL1B, MXI1, ARG2, FOS, H1-2, FABP5, C3orf80, EZR, MCUB, PDE4B, PYGL, MAMDC2, ITGA4, SPMIP7, NFKBIE, IL3RA, BTG2, VIM, PPP2R5C, NFIL3, PNP, NASP, GYPC, TTF2, MZB1, HLA-DQB1, SAT1, ACOT7, CA5B, MGST1, MYCT1, PRKG1, PKM, HSPB1, HDAC8, PRKACB, TAOK3, MT-ATP6, PTEN, YARS1, GPATCH2L, H2AC20, CIMAP1B, TAPT1, MAP3K8, ATP6V0A2, CORO1A, CDH9, ITCH, IRAK3, STMN1, AEBP2, SCYL2, STK17A, TNRC6B, IRF7, PTBP3, LATS2, CXCL2, METRNL, S100A10, FTL, RPS23, CUL5, THRB, NR4A2, AHNAK, RPL28, WDR43, LCP1, HSH2D, CTDSPL, H1-3, GALNT1, CEP70, DEPTOR, BBX, EVL, HMGA2, SPARC, PPP1R14B, IER2, BCL2A1, IFITM3, KLF4, ADGRE5, PPP3CC, MYB, MTMR6, MAML3, IFI6, CITED2, MYLK4, TESPA1, TRH, HSPH1, KRT8, WDR74, TCEAL9, SMARCC1, PIM3, NMD3, MKLN1, SPNS3, STK17B, RIPOR2, HUWE1, H1-0, GADD45B, SLCO1B3, KRT18, SCFD1, UBC, H2BC21, PCDH9, RPS3A, KL, ELMO1, ATF7IP, PLCB1, ERG, PELI1, SPTLC2, ACTB, CREB5, CDKN2D, NRF1, HIPK1, ABCA1, FLT3, UTY, CYSTM1, COL24A1, CD109, TMSB4X, YWHAG, PRKCH, PSME2, TENT5A, HDGFL3, CXCL8, ITSN2, DNAJA1, MARCHF6, KLHL24, PBX3, QKI, PPP1CB, UCHL3, RPS2, HLF, SP100, ELOVL5, SKI, IQGAP1, GAPDH, NUCLEOLIN, FREM1, CHST11, SRGN, SLC35D4, PHLDB2, TRIM14, GOLPH3, DDX21, NR4A3, ANXA2, HMGN2, SETD7, INPP4B, P4HB, CELF2, FOSB, PSTPIP2, CALCRL, RBKS, USP9Y, DPYSL3, EPSTI1, CD99, HMGB2, TYMP, USP36, ZMYM2, ZNF33A, IER3, RPS4Y1, PCGF5, ID3, HERC5, HLA-DRB1, HLA-A, ZSWIM6, RPS4X, HSPA1A, TSC22D1, PARP9, SDF2L1, RNF144B, PTGER4, TUT4, FBXO11, RPS18, RNF130, MCL1, DUSP2, NFAT5, DBI, NECTIN2, CRIP1, PHACTR1, ARL5B, PAICS, PDIA3, SGIP1, MSI2, TM4SF1, JMJD1C, EGR1, EREG, DDX3Y, TUBB, H4C3, ID2, ZHX2, UBE2H, MIF, DENND4A, MAN1A1, PTGS2, RPL32, SEC63, ZNF804A, DNAJC3, FDX1, TEX14, PSAP, MT-ND3, TMSB10, SYK, PHACTR4, SPRY1, ERBIN, PPP1R15A, CLU, TAB2, ARHGAP15, ALCAM, CREB3L2, BEX1, MED12L, ZFP36, FNBP1, TRIM24, SIPA1L1, TUBA1B, ZFAND2A, S100A11, KHDRBS2, CTSG, ATP2C1, DST, ARID5A, MRPL1, ZCCHC7, MIS18BP1, ALDH1A1, MAP9, RBM38, C1QTNF4, BAALC, EMP1, HSPA1B, MTHFD2, CD69, STON2, CAT, PSMA6, SMC4, NFATC2, MEIS1, CDK17, FTH1, MT-CO2, SWAP70, EIF1AY, SBF2, CMPK2, RFTN1, HNRNPAB, GLUL, IGFBP7, S100A6, STAM, LPIN1, B2M, SLC35F1, ANTXR2, CD74, NFIA, DAPK1, HMGB1, H2AC19, BTD, MIDN, H2BC11, MAPKAPK2, ABLIM1, TMEM107, MECOM, ADGRG6, RFX3, MXD1, FCER1A, SPAG9, IQGAP2, ACTG1, CNOT6L, DDIT4, TSC22D2, MAF

Column: 41467_2025_58321_MOESM8_ESM.xlsx-Fig_5-Unnamed_1
Genes (8): ISG15, RELB, MX1, PTGS2, MAFF, IFI44L, PARP9, STAT1
